Gene lists read by software from the paper's tables and supplementary files (Rummagene). Names were converted to human gene symbols, whatever the organism studied; row order is not kept.

Genes (10): ATP5PF, F10, F11, F12, F2, F3, F5, F7, F8, F9
Column: APS2025-1305224.nxml-Table_2-Runs

Paper: PMC12119171
